Paper: PMC6778157 (part 3 of 3)
Gene lists read by software from the paper's tables and supplementary files (Rummagene). Names were converted to human gene symbols, whatever the organism studied; row order is not kept.

Column: 40169_2019_243_MOESM1_ESM.xlsx-Down_Syndrome-Gene
Caption: Reset Password, Main, Menu, Genomics, Clinical Genomics, Genes, and Genes and Disease interfaces. Example **1**  Additional file 1. Additional data reported in Figs. 3, 4, 5, 6
Genes (37): AFP, APP, BACE1, BACE2, CBFA2T3, CBS, CGB3, CGB7, COL6A1, CRLF2, DCXR, DOP1B, DSCAM, DSCAML1, DYRK1A, ETS2, GATA1, GATD3, GET1, GLIS2, MTHFR, MTRR, PAPPA, PIGP, PSMG1, RCAN1, RCAN2, RCAN3, RIPPLY3, RUNX1, S100B, SIM1, SIM2, SOD1, TTC3, UBB, VPS26C

Column: 40169_2019_243_MOESM1_ESM.xlsx-Down_Syndrome-Ensembl_Id
Caption: Reset Password, Main, Menu, Genomics, Clinical Genomics, Genes, and Genes and Disease interfaces. Example **1**  Additional file 1. Additional data reported in Figs. 3, 4, 5, 6
Genes (35): AFP, APP, BACE1, BACE2, CBFA2T3, CBS, CGB3, CGB7, COL6A1, CRLF2, DOP1B, DSCAM, DSCAML1, DYRK1A, ETS2, GATA1, GET1, GLIS2, MTHFR, MTRR, PAPPA, PIGP, PSMG1, RCAN1, RCAN2, RCAN3, RIPPLY3, RUNX1, S100B, SIM1, SIM2, SOD1, TTC3, UBB, VPS26C

Column: 40169_2019_243_MOESM1_ESM.xlsx-Cystic_Fibrosis-Gene
Caption: Reset Password, Main, Menu, Genomics, Clinical Genomics, Genes, and Genes and Disease interfaces. Example **1**  Additional file 1. Additional data reported in Figs. 3, 4, 5, 6
Genes (78): ABCB1, ABCC1, ADRB2, APEX1, ATF6, BPI, CAMP, CANX, CCL17, CFTR, CLCA1, CLCA4, CLCN2, CLCN3, CTSG, CXCL8, CXCR1, DAB2, DCTN4, DEFB1, DEFB4A, DERL1, DNAJC5, DNASE1, ELANE, ELN, ERLIN2, FCGR2A, GOPC, GUCA2A, GUCY2C, HSPH1, IFRD1, IL9, KCNQ1, LPO, MBL2, MPO, MUC2, MUC3A, MUC5AC, NHERF1, NHERF2, P2RY2, PLCZ1, PNLIP, PRKG2, PRSS1, PRSS8, PRTN3, PSMB3, RAB11B, REG3A, RFLNB, RNASE3, RNF5, S100A8, S100A9, SCNN1A, SCNN1B, SCNN1G, SCT, SERPINA1, SFTPD, SGK1, SLC4A4, SLC9A3, SLPI, SPINK1, STX1A, TARDBP, TGFB1, TLR4, TNFRSF1A, UBC, VCP, VDAC1, VIP

Column: 40169_2019_243_MOESM1_ESM.xlsx-Cystic_Fibrosis-Ensembl_Id
Caption: Reset Password, Main, Menu, Genomics, Clinical Genomics, Genes, and Genes and Disease interfaces. Example **1**  Additional file 1. Additional data reported in Figs. 3, 4, 5, 6
Genes (77): ABCB1, ABCC1, ADRB2, APEX1, ATF6, BPI, CAMP, CANX, CCL17, CFTR, CLCA1, CLCA4, CLCN2, CLCN3, CTSG, CXCL8, CXCR1, DAB2, DCTN4, DEFB1, DEFB4A, DERL1, DNAJC5, DNASE1, ELANE, ELN, ERLIN2, FCGR2A, GOPC, GUCA2A, GUCY2C, HSPH1, IFRD1, IL9, KCNQ1, LPO, MBL2, MPO, MUC2, MUC3A, MUC5AC, NHERF1, NHERF2, P2RY2, PLCZ1, PNLIP, PRKG2, PRSS1, PRSS8, PRTN3, PSMB3, RAB11B, REG3A, RNASE3, RNF5, S100A8, S100A9, SCNN1A, SCNN1B, SCNN1G, SCT, SERPINA1, SFTPD, SGK1, SLC4A4, SLC9A3, SLPI, SPINK1, STX1A, TARDBP, TGFB1, TLR4, TNFRSF1A, UBC, VCP, VDAC1, VIP

Column: 40169_2019_243_MOESM1_ESM.xlsx-Sickle_Cell_Anemia-Gene; 40169_2019_243_MOESM1_ESM.xlsx-Sickle_Cell_Anemia-Ensembl_Id
Caption: Reset Password, Main, Menu, Genomics, Clinical Genomics, Genes, and Genes and Disease interfaces. Example **1**  Additional file 1. Additional data reported in Figs. 3, 4, 5, 6
Genes (18): ACKR1, BCL11A, CD40LG, EPO, F2, HBA1, HBA2, HBB, HBG1, HBG2, HBS1L, MIPEP, MTHFR, OR51B5, TNF, UGT1A1, UGT1A6, VCAM1

Column: 40169_2019_243_MOESM1_ESM.xlsx-Tay_Sachs-Gene; 40169_2019_243_MOESM1_ESM.xlsx-Tay_Sachs-Ensembl_Id
Caption: Reset Password, Main, Menu, Genomics, Clinical Genomics, Genes, and Genes and Disease interfaces. Example **1**  Additional file 1. Additional data reported in Figs. 3, 4, 5, 6
Genes (12): ARSA, CTSA, ETFA, GLB1, GM2A, HEXA, HEXB, HHEX, NEU1, PSAP, SMN1, VIM

Column: 40169_2019_243_MOESM1_ESM.xlsx-Fragile_X_Syndrome-Gene; 40169_2019_243_MOESM1_ESM.xlsx-Fragile_X_Syndrome-Ensembl_Id
Caption: Reset Password, Main, Menu, Genomics, Clinical Genomics, Genes, and Genes and Disease interfaces. Example **1**  Additional file 1. Additional data reported in Figs. 3, 4, 5, 6
Genes (25): ABITRAM, AFF2, BDNF, CGGBP1, CYFIP1, CYFIP2, DICER1, EIF4E, FMR1, FXR1, FXR2, GRIA1, GRM1, GRM5, HNRNPK, MAP1B, MECP2, MMP9, MTOR, NOVA2, NR1H4, SERPINA1, SLC6A4, TDRD3, TSPAN7

Column: 40169_2019_243_MOESM1_ESM.xlsx-Hemophilia-Gene
Caption: Reset Password, Main, Menu, Genomics, Clinical Genomics, Genes, and Genes and Disease interfaces. Example **1**  Additional file 1. Additional data reported in Figs. 3, 4, 5, 6
Genes (25): CTLA4, EGF, F10, F11, F2, F3, F5, F7, F8, F8A1, F8A2, F8A3, F9, FCGR2A, HLA-DQB1, HLA-DRB1, HMOX1, IFNA1, IL10, LMAN1, MCFD2, SERPINC1, TFPI, TNF, VWF

Column: 40169_2019_243_MOESM1_ESM.xlsx-Hemophilia-Ensembl_Id
Caption: Reset Password, Main, Menu, Genomics, Clinical Genomics, Genes, and Genes and Disease interfaces. Example **1**  Additional file 1. Additional data reported in Figs. 3, 4, 5, 6
Genes (23): CTLA4, EGF, F10, F11, F2, F3, F5, F7, F8, F8A3, F9, FCGR2A, HLA-DQB1, HLA-DRB1, HMOX1, IFNA1, IL10, LMAN1, MCFD2, SERPINC1, TFPI, TNF, VWF

Column: 40169_2019_243_MOESM1_ESM.xlsx-Huntington-Gene
Caption: Reset Password, Main, Menu, Genomics, Clinical Genomics, Genes, and Genes and Disease interfaces. Example **1**  Additional file 1. Additional data reported in Figs. 3, 4, 5, 6
Genes (60): ADORA2A, AKT1, ATN1, ATXN1, ATXN3, BDNF, CALB1, CASP1, CASP2, CASP3, CASP8, CHAT, CNR1, CNTF, CPLX2, CREB1, CYCS, DLG4, DRD2, GAPDH, GRIN1, GRIN2A, GRIN2B, GRM5, HAP1, HDAC9, HIP1, HTT, IFT57, IGF1, ITPR1, JPH3, KALRN, KLHDC4, NCOR1, PDE10A, PPARG, PPARGC1A, PRNP, RASD2, REST, SETD2, SETDB1, SH3GL3, SLC2A3, SLC2A4RG, SNCA, SOD1, SP1, SQSTM1, TAF4, TBP, TCERG1, TGM2, TP53, TUG1, TUNAR, UBE2K, ZDHHC17, ZNF395

Column: 40169_2019_243_MOESM1_ESM.xlsx-Huntington-Ensembl_Id
Caption: Reset Password, Main, Menu, Genomics, Clinical Genomics, Genes, and Genes and Disease interfaces. Example **1**  Additional file 1. Additional data reported in Figs. 3, 4, 5, 6
Genes (61): ADORA2A, AKT1, ATN1, ATXN1, ATXN3, BDNF, C9orf72, CALB1, CASP1, CASP2, CASP3, CASP8, CHAT, CNR1, CNTF, CPLX2, CREB1, CYCS, DLG4, DRD2, GAPDH, GRIN1, GRIN2A, GRIN2B, GRM5, HAP1, HDAC9, HIP1, HTT, IFT57, IGF1, ITPR1, JPH3, KALRN, KLHDC4, NCOR1, PDE10A, PPARG, PPARGC1A, PRNP, RASD2, REST, SETD2, SETDB1, SH3GL3, SLC2A3, SLC2A4RG, SNCA, SOD1, SP1, SQSTM1, TAF4, TBP, TCERG1, TGM2, TP53, TUG1, TUNAR, UBE2K, ZDHHC17, ZNF395
